Paper: PMC8261504 (part 149 of 183)
Source: Rummagene, which extracts columns of genes from supplementary tables. Genes are given as human symbols even where the study used another organism, and not in the table's order.

Column: ADVS-8-2101458-s006.xlsx-S_Table_8_1_TCGA-Unnamed_268
Caption: Supporting Table 8.1  Click here for additional data file
Genes (392): ABCB9, ABCC11, ACADM, ACSL4, ADAMTSL5, ADCY7, ADD3, ADH5, ADM, AEBP1, AIF1, ALDOB, ALPL, ALX4, ANGPT1, ANKRD18B, AQP5, ARHGAP32, ARHGEF1, ASH1L, ATP5MC1, ATP5MC2, B3GNT2, BAK1, BASP1, BMP7, BPTF, C19orf25, C1S, C5orf22, CA13, CALCOCO1, CALM2, CAMK2B, CAND2, CAPN15, CASP1, CBX1, CCL5, CCN2, CD80, CDC14A, CDC20, CDC42EP4, CDV3, CEBPA, CEBPD, CEMIP, CEP57, CFAP299, CHCHD5, CHN2, CHST2, CLN8, CLSPN, CNOT7, COL9A3, COPS5, CRKL, CRX, CSE1L, CTBS, CTSH, CX3CL1, CXCL1, CYSRT1, DCK, DCPS, DENND1B, DEPDC1B, DIPK2A, DNAI1, DRC11, DTX3L, EAF2, EARS2, ECI1, EDN1, EID1, EIF2AK4, EIF2B4, EIF3M, EML1, ENC1, ENOPH1, EPDR1, EPS8, ERAP1, ERFE, ETV5, FAM131B, FAM217B, FAM241A, FAM91A1, FANCI, FERMT2, FGFBP2, FKBP4, FLNA, FLT4, FOXL1, FZD7, GABRE, GALR1, GART, GBX2, GDPD3, GH2, GHR, GJB2, GLDC, GLRX, GLT8D2, GM2A, GNGT2, GPATCH2, GRIK4, GSTM5, GTF2H3, GZMK, H4C1, HAPLN3, HBEGF, HLA-DMB, HNRNPA2B1, HOOK1, HOXB7, HPS4, HSD17B4, HSPE1, HYAL2, ID2, IFRD1, IFT27, IFT88, IGFLR1, IKZF1, IL12B, IL1R1, IL21R, IL6, ILRUN, IRF2, ITGA4, ITM2B, JAG2, JTB, JUP, KANK2, KAZALD1, KCNAB2, KCNQ4, KCNS1, KLC1, KLHL8, KLHL9, KLK2, KPNA2, KPNB1, KRI1, KRT14, KRT72, KRTAP2-2, LAMA4, LAMB2, LAMC1, LAMP5, LAT2, LCN2, LGALS9, LHFPL2, LIMA1, LIN28B, LNX1, LOC728392, LPCAT1, LRCH3, LRRC15, LRRC32, LUM, MACF1, MAD2L1, MAL, MAN1A2, MAP4K4, MAP6, MAPK12, MCAM, MCM2, MDK, MFAP3L, MFRP, MINDY1, MINK1, MLLT3, MMD, MNDA, MPP3, MR1, MRPL58, MRPS12, MRPS34, MSRB2, MSX2, MT1A, MYL12B, MYO10, MYO5C, N4BP2L2, NAPSA, NCAPD2, NCAPG, NDUFA1, NDUFAF1, NDUFV2, NEK7, NEMP1, NEU1, NFKBIZ, NIBAN1, NKX2-2, NMRK1, NNT, NR3C2, NRG4, NSD2, NUMA1, NUP62, OAS3, OASL, OBSL1, ODC1, ONECUT2, OR1K1, OR2B3, OR52B6, OR5L2, OSCP1, OTUD7B, PAPSS2, PARD6G, PARP12, PARVA, PDE3A, PDE4B, PDGFB, PDLIM1, PDLIM2, PDRG1, PEBP1, PEX11A, PEX3, PFN2, PGD, PHACTR3, PHGDH, PHLDB2, PHLPP1, PHYH, PIGC, PIM1, PKD2, PLAUR, PLEKHA5, PLK1, PLK5, PLN, POF1B, POLD4, POLR3G, PPFIA3, PPIA, PREP, PRKRIP1, PRMT6, PRNP, PRP4K, PSMA3, PSMB4, PSMB8, PTP4A2, PTPN12, PUF60, PUS10, RAB11FIP3, RAB13, RALBP1, RB1CC1, RBCK1, RBL2, RBMS1, RBPMS, RHOB, RIPK2, RIPK4, RMND1, RNASE1, RNF19B, RNF4, RNF5, ROBO1, RPL3, RPS21, RPS6KA1, RRAGD, RUNDC3A, RUNX3, RYBP, S100A13, S100A2, S100A9, S100P, SCEL, SCHIP1, SCUBE1, SERINC1, SERPINB2, SETD3, SETDB1, SETDB2, SH3BGRL3, SHROOM3, SIX2, SLC16A1, SLC17A6, SLC25A12, SLC25A51, SLC35E3, SLC4A3, SLC50A1, SLC8B1, SLITRK6, SLK, SNX6, SPART, SPATC1L, SPTB, SPTBN1, SRGAP3, SRSF5, ST18, STAT4, STX12, SUPV3L1, SYNPO2L, TAF9, TAF9B, TAOK3, TBC1D17, TBX18, TBX21, TENT5B, TESC, TFDP1, TG, TGFA, TGFBR2, TIMM9, TLR6, TM9SF3, TM9SF4, TMEM97, TP53TG5, TRIM25, TRPS1, TSPAN9, TST, TTC13, TUBG2, UNC5CL, URI1, USP1, UTP11, VCL, VDAC1, VKORC1, VPS37B, VWDE, WEE1, WFS1, WNT5A, XRCC1, ZBED1, ZNF106, ZNF180, ZNF282, ZNF343, ZNF511, ZNF574, ZNF780B, ZNF827, ZSCAN26

Column: ADVS-8-2101458-s006.xlsx-S_Table_8_1_TCGA-Unnamed_269
Caption: Supporting Table 8.1  Click here for additional data file
Genes (389): ABAT, ACADS, ACO1, ACTG1, ADAR, ADGRG1, AGTPBP1, AHNAK, AKAP9, APBA3, ARFGAP3, ARHGAP19, ARNT2, ASL, ASNSD1, ASXL1, ATG13, ATP1B1, ATP1B3, AVEN, AZGP1, BAIAP2L1, BASP1, BCAS2, BCL9L, BICD1, BIRC5, BNIP2, BST1, BYSL, C1D, C9orf152, CAMK2D, CAMTA1, CASP2, CASP3, CASP4, CCDC85B, CCDC92, CCND1, CCNE1, CCNG1, CCNH, CCNI, CCSER2, CD34, CD55, CD79B, CDH11, CDK2AP2, CEBPZ, CENPQ, CEPT1, CH25H, CHAF1A, CHPT1, CHRNB1, CLASP1, CLCA1, CLCA2, CLCN3, CLDN6, CNTRL, COL25A1, COL8A2, CORO1A, COX5A, CRAMP1, CRIM1, CSDE1, CSF1, CSF1R, CTSK, CTSV, CXCL12, CXCR4, CYBC1, DDAH1, DDRGK1, DDX21, DEF6, DGAT2, DLG5, DNAJB14, DNAJC19, DOCK8, DOCK9, DRC8, DUOX1, DVL1, E2F3, EARS2, ECE1, EDN2, EFEMP1, EGR2, EIF5B, EMB, ENKD1, EPB41L3, ERG, ETFB, EXT1, F11, FADD, FAM163B, FAM89A, FCHSD2, FGFR1OP2, FH, FLRT2, FLYWCH1, FUT8, FYN, FZD1, GADD45B, GALNT14, GATA6, GHR, GLRA3, GNAI3, GNE, GNG12, GPC1, GPHN, GPR135, GPS1, GRB10, GSTO1, H2AX, H2BC9, HAGH, HAPLN4, HDAC11, HDAC3, HDAC4, HDLBP, HESX1, HIBADH, HMGB1, HMGB2, HNRNPA2B1, HNRNPAB, HOMER2, HSD17B10, HSPA14, HSPA9, IDH3A, IFNK, IFNL3, IGF1, IGFBP4, IL4R, ITPRIP, JAG1, KAT8, KAZN, KCNC4, KCNK2, KCNMA1, KCNQ5, KHNYN, KIF17, KLF10, KLHL41, KRTAP1-1, LAMA2, LAMB3, LAT, LCTL, LMNB1, LMX1A, LOC391322, LSP1, LTBP3, LZTFL1, MAGEA11, MAGEB6, MAT2A, MCEE, MCL1, MCMBP, MCOLN2, MEF2D, MFAP5, MIB1, MID1, MIOS, MIS18A, MLYCD, MMUT, MOB3B, MRPL44, MT-ND4, MTDH, MTHFD1, MVP, MXRA5, MYBL1, MYCN, MYRF, NCF2, NDC80, NDEL1, NECAB1, NEMF, NFIC, NFKB2, NLK, NLRP1, NME1, NMRK2, NOL6, NONO, NPM1, NPM2, NR4A1, NSMF, NUP107, NUP98, NUPR1, ODAD1, OGA, OR1C1, OR2A5, OR52N4, OR56B4, OR5K1, P2RY8, P3H1, PANK3, PAPPA, PAQR3, PCDH8, PCED1A, PCSK1, PDE3B, PDGFC, PDIA4, PEX3, PHB1, PHF20, PIGP, PIK3C2A, PIK3CA, PIK3R1, PLAAT4, PLAG1, PLD5, PLD6, PLEC, PMAIP1, PODXL, PPIF, PPP1R12A, PPP1R14B, PPP4C, PRDM16, PRR3, PSMB5, PTCD2, PTGDS, PTGER3, PUM1, PXDN, RAC3, RAD51C, RALY, RAPGEF2, RAPGEF4, RBBP4, RBMS1, RBMXL1, RBPJ, RBPMS, RCAN1, RDH11, REEP6, RESF1, RFC5, RMC1, RNASE6, ROBO2, ROPN1L, RORB, RPL27, RPL3L, RPS15A, RPS6, RYBP, S100A8, SAR1B, SAV1, SAXO6, SCHIP1, SDCBP, SDF2, SERINC1, SERPINE2, SERPING1, SESN2, SGPP1, SHE, SIRT2, SLC18A2, SLC25A3, SLC2A12, SLC30A7, SLC35E4, SLC52A3, SLC6A7, SMARCC1, SNRNP25, SNRPA1, SNUPN, SOCS2, SOD2, SPECC1L, SPTBN5, SRPK2, SSH1, ST3GAL4, ST3GAL5, STEAP4, SUV39H1, SYNE3, SYT2, SYTL1, TAX1BP1, TCF25, TERT, TESC, THBS1, TIMM17B, TIMP4, TM9SF3, TMBIM4, TMCO1, TMEM140, TMEM216, TMEM223, TMEM54, TMSB15A, TNFRSF1B, TNNT1, TNNT2, TOR4A, TP53AIP1, TPI1, TRA2A, TRAF1, TRIM24, TROAP, TRPC6, TRPC7, TSLP, TTC39A, TTC9, TTF2, TUBE1, TWF1, TXLNB, TXNL1, TYMS, UBAP1, UBE2B, UBE2G2, UCP1, UPF3B, VBP1, VCF2, WARS1, WDR13, WDR91, WDR93, WIPF1, WT1, XPO1, XYLT1, YARS1, YARS2, ZBTB7B, ZC3H7A, ZFP41, ZNF184, ZNF334, ZNF394, ZNF507, ZXDC

Column: ADVS-8-2101458-s006.xlsx-S_Table_8_1_TCGA-Unnamed_270
Caption: Supporting Table 8.1  Click here for additional data file
Genes (388): AASDHPPT, ACAA2, ACAD11, ACBD3, ACOX2, ACRV1, ACTR10, ACVR2B, ADAM19, ADGRL4, AGA, AGAP3, AHSA1, AKR1D1, ALDH18A1, ALDH9A1, AMZ2, ANKRD9, ANXA1, ANXA2, APLP1, AQP3, ARL4C, ASAP1, ASPA, ATF7, ATG13, ATP2C1, ATP5IF1, ATP6V0B, ATP6V0D1, ATP6V0E1, AURKB, BAHCC1, BAZ1B, BBS7, BCKDHB, BET1, BIRC6, BMPR1A, BORCS6, BRI3BP, BTG3, C11orf42, C9orf152, CABP7, CARMIL1, CASKIN2, CASP4, CASP7, CCND3, CDC25B, CDIN1, CDV3, CELA1, CFAP251, CGRRF1, CHRNB1, CKAP2, CLIP2, CLMB, CNIH4, CNOT2, COL10A1, COL13A1, COL18A1, COPZ2, COX6B2, COXFA4L3, CPN1, CRABP2, CREB3L1, CREG1, CRTAM, CRTC3, CSN3, CSRP2, CST1, CSTA, CTCF, CTPS1, CTSB, CTSL, CTSO, CX3CL1, CXCL16, CYP2A13, DBI, DENND1C, DENND3, DGKE, DKK3, DMXL2, DNASE2B, DUSP1, DUSP2, EFEMP1, EHD3, ELMO1, ELOVL5, EMC2, EPHA1, ETF1, ETV7, EWSR1, EXOC4, EYA4, FABP4, FAM151B, FAM174B, FAM20A, FASTKD1, FBXL18, FBXO11, FBXO22, FBXO9, FEN1, FEZ1, FGF1, FIGNL1, FILIP1, FIP1L1, FKBP10, FN1, FOXN4, FRAS1, GAA, GART, GATA6, GBP1, GCG, GCLM, GCSH, GDPD5, GHR, GOLGA7B, GPX5, GRK2, GSTM4, H2AZ2, HAUS5, HCCS, HEMK1, HES1, HILPDA, HIP1R, HMGB1, HMGN4, HOXA3, HSPA9, HSPG2, HYAL2, ID3, IDH3G, IDI1, IER3, IFI44L, IFIT3, IFNL1, IGLL1, IL36A, IL6, IMMT, INSR, ISLR, ISOC1, ITPKB, JRK, KAZN, KCNJ11, KCTD10, KIF14, KIF15, KLF9, KLHL20, KNOP1, KRTCAP2, LAMC2, LARP4, LCOR, LRP2BP, LRRC46, LSS, LTB4R2, MACIR, MAFF, MARCKSL1, MAX, MBOAT2, MBTPS2, MED16, MGMT, MMS19, MND1, MPZL2, MRPL13, MRPS18A, MSLN, MT1F, MTHFD1L, MVP, MXRA8, NAGA, NANS, NAT8, NBPF14, NECTIN2, NEUROG2, NFIL3, NFYA, NIPBL, NKRF, NOPCHAP1, NPIPB15, NPLOC4, NTF4, NUDT1, NUP43, NUP62, NUP93, NXT1, ODAD2, OR1A2, OR2A7, OS9, OSTF1, OVOL2, P3H2, PADI4, PDCL, PDE1A, PDE1B, PDE6A, PDGFD, PER1, PFKM, PFN2, PGAP1, PHLDB2, PI3, PIAS1, PIK3C2B, PIK3CB, PKIB, PKIG, PKP1, PLA2G5, PLCE1, PLEK2, PLEKHA1, PLOD2, PLXNB3, PMS1, PNP, POFUT2, POLD2, POLI, PPP1R13L, PPP1R16B, PPP2R5B, PRKCE, PRKD2, PRMT3, PROS1, PRSS2, PRSS8, PSMB6, PSMG1, PTCD3, PTGS2, PTH2R, PTPN12, R3HDM1, RAB6A, RANGAP1, RANGRF, RASA4, RASSF2, RB1, RBBP8, RFC2, RGS17, RHOA, RNASE6, RNF128, RNF145, ROCK1, RPL4, RPL6, RPS24, RPS27, RYBP, SASH1, SASS6, SBF1, SCEL, SCG2, SEMA6D, SERTAD2, SET, SETD7, SFXN3, SHARPIN, SIRT5, SLC19A1, SLC25A26, SLC27A4, SLC35F1, SLC44A2, SLC6A5, SLIT2, SMOC1, SMTN, SNRPB, SOX11, SP110, SPIB, SQSTM1, SRI, SRP19, SSBP1, SST, STAMBP, STAT5A, STEAP1, STX16, SYN3, SYNGR1, TAF4B, TANK, TBC1D9, TCP1, TEK, TGFB3, TGFBR2, TGM2, TLCD2, TLR1, TM4SF1, TM7SF2, TMCC2, TMED10, TMEM135, TMEM156, TMEM201, TMEM39B, TNFAIP3, TNFRSF19, TNFSF13, TNPO1, TNS3, TOMM70, TPX2, TRA2A, TRAP1, TRAPPC1, TRIM54, TRIP4, TRIT1, TRPM1, TTLL4, TUBB4B, TUBB6, TWSG1, TXLNG, TXNDC9, UGCG, UPF3A, UPK2, UQCRC1, USP46, USP9X, VAMP4, VAPB, VKORC1, WNT3A, XDH, XIAP, YAP1, YTHDC2, YWHAE, YWHAG, ZBTB4, ZFTA, ZNF117, ZNF189, ZNF2, ZNF385A

Column: ADVS-8-2101458-s006.xlsx-S_Table_8_1_TCGA-Unnamed_271
Caption: Supporting Table 8.1  Click here for additional data file
Genes (390): ABCC8, ABLIM3, ACAA2, ACAD8, ACADSB, ACADVL, ACKR3, ACOX1, ACOX3, ACTA2, ADAMDEC1, ADARB2, ADH6, ADH7, AKIRIN1, AKIRIN2, ALDH18A1, ALDH3A2, ANAPC10, ANKRD55, ANP32E, ANXA7, APOF, ARHGAP11A, ARHGAP29, ARHGAP6, ARHGEF1, ARID1A, ARMC1, ATF3, ATP1B3, ATP5MF, B2M, B3GALT5, B3GAT3, B4GALT1, BBIP1, BCL2L2, BID, BOD1L1, BTRC, CALB2, CALCR, CALCRL, CALHM2, CAPZA2, CASP1, CASP8, CAT, CATSPER1, CBX5, CCKBR, CCL28, CCNA2, CCND1, CD46, CD55, CD69, CDCA7, CDK14, CDK16, CDK2, CDON, CFB, CHPT1, CHRNB2, CIDEA, CLCA2, CLEC10A, CNIH4, CNOT7, CRIM1, CRYZ, CSNK2A1, CSTF3, CTC1, CTR9, CTSO, CTSS, CYBB, CYP3A5, DCLK3, DDB2, DDR1, DDX41, DENND2B, DGUOK, DHRS1, DKK3, DMRTC1, DMXL2, DNAJA4, DNAJC7, DNMT3A, DTX4, DUSP14, DUSP3, DUSP5, EBAG9, ECT2, EFNA5, EFTUD2, EGLN3, EGR2, EIF3A, EIF4EBP1, ELOVL6, EN2, ENDOD1, ENO1, ENPP1, EPCAM, EPS8L2, ETAA1, EVC2, F3, FAM216A, FCER2, FEM1B, FERMT1, FGF2, FGGY, FKBP11, FOXD3, FOXN3, FRY, FXN, G0S2, GADD45B, GBP1, GBP2, GCGR, GGCT, GLUD1, GNG2, GREB1, GSS, HACD1, HCAR3, HCRTR1, HDAC2, HDAC9, HLA-DQA1, HMGB2, HMGN4, HPS1, HTATSF1, ICAM2, IFRD2, IL1B, IL1R1, IL6R, IMPG1, IQCF6, IRS4, ITGB1, ITGB8, ITIH2, JKAMP, KCNK16, KDR, KIAA0232, KIF14, KIF17, KRT13, KRT19, LAMA3, LANCL2, LIME1, LOXL1, LPXN, LRIG1, LRP10, LRP1B, LRR1, LRRC37A3, LRRCC1, MACIR, MACO1, MAGEA9, MAP1LC3B, MAP3K6, MAPK9, MAPKAPK3, MAPRE2, MAVS, MCC, MCM6, MED24, MFHAS1, MIS18BP1, MKI67, MKNK2, MMAA, MMD, MMP10, MOK, MRPS18B, MRPS27, MRPS28, MT1G, MTF1, MTR, MYBL2, MYCT1, MYL12A, MYO10, MYO1D, MYOF, NAT1, NCAPH, NCOA3, NDC80, NEFL, NEK6, NFASC, NINJ1, NOLC1, NOP56, NOSIP, NPM3, NR3C1, NUP58, NUP62CL, NXT1, NXT2, OR10H3, OR2F1, OR51T1, OR52E8, ORAI2, PAK1, PBXIP1, PDE6G, PDP2, PECAM1, PF4, PGM2L1, PGPEP1, PIK3C2G, PIK3CD, PIP5K1A, PITPNM2, PIWIL4, PKM, PLBD1, PLPP3, PMPCA, POLR2F, POLR3D, PPDPFL, PPIC, PPP4R3B, PRC1, PRKAR2B, PRKCA, PRKG1, PRMT2IP, PRMT5, PRPF4, PSAT1, PSMB5, PSMG1, PSTPIP1, PTK2, PTP4A3, PTPRZ1, QKI, RAB7A, RABEPK, RABGAP1, RABGGTB, RAD51, RALBP1, RAPGEF5, RBM7, RBPMS2, REG1A, RELL1, RFC3, RGS1, RIBC1, RNF121, RNF167, RNGTT, RPA2, RPL29, RPL5, RPN1, RPS6KA1, RTP4, SAMSN1, SAP30, SARM1, SCD, SCML1, SDHB, SELENOW, SENP2, SERPIND1, SEZ6, SHCBP1, SIAH2, SIL1, SLA, SLC12A9, SLC27A2, SLC28A1, SLC28A3, SLC34A2, SLC35F6, SLC39A10, SLC47A1, SLC6A8, SLFN5, SMIM23, SNRPB, SNRPB2, SOD3, SOS2, SPATA2L, SPATS2L, SPIN1, SPP1, SPTB, SRGAP2, SRPRB, SSTR1, ST3GAL2, ST6GALNAC4, STK25, STX3, SWAP70, SYNPO2, TAF8, TEAD4, TERF2IP, THBS1, THBS2, TM2D1, TMED10, TMED2, TMED4, TMEM168, TMEM186, TMEM208, TNC, TNFAIP3, TNFRSF21, TNS1, TPST1, TRAK2, TREM1, TRIB1, TRIP13, TUBB3, TUBGCP4, TUT1, TWIST1, TXNRD1, UBE2J1, UBE2K, UBE2S, UFSP2, UNC13B, USP32, UST, UTRN, VDR, WDR3, WHR1, WLS, WNT2, WWC1, WWOX, XKR8, XPR1, YAF2, YWHAG, ZBED5, ZC3H12A, ZFP36, ZKSCAN8, ZMAT3, ZNF296, ZNF395, ZNF544, ZNF652, ZNF827, ZWILCH

Column: ADVS-8-2101458-s006.xlsx-S_Table_8_1_TCGA-Unnamed_272
Caption: Supporting Table 8.1  Click here for additional data file
Genes (387): AATF, ABCA3, ABCA8, ABCF3, ABCG2, ACAP3, ACRBP, ACTC1, ACTR6, ADAMTS5, ADAP2, ADTRP, AGO2, AKR1E2, ALDH6A1, ALMS1, ALOX5AP, AMDHD2, ANKS6, ANP32B, ANTXR2, AP1AR, AP2S1, APIP, ARHGAP17, ARHGAP19, ARHGEF7, ARNT2, ARPC2, ASB13, ATF6, ATN1, ATOH8, ATP11A, ATP13A2, ATP6V0E1, BIRC3, BLK, BMP4, BPNT1, BTC, BTF3, C11orf21, C19orf33, C19orf47, C21orf91, C3orf62, C5orf24, C7orf57, CACNA1A, CALB1, CAMLG, CAMSAP1, CBR3, CCDC92, CD3D, CD81, CD8A, CD93, CDC37L1, CDH11, CDK2, CDK6, CDX1, CEACAM7, CEBPB, CENPU, CHRNB3, CHST11, CLEC4M, CMTM6, COA1, COBL, COL14A1, COL6A2, COLGALT1, COQ5, COX7A2, CPE, CPNE3, CRB3, CRCP, CRP, CTAG1A, CTSE, CTSS, CXCL5, CYP27B1, CYP2A6, CYP2J2, CYP2R1, CYP51A1, DCAF1, DCXR, DDX25, DDX60, DGKB, DLG5, DMXL1, DNAJC3, DNALI1, DNASE2, DSC2, DYNLL1, E2F5, EAF1, EBF3, ECM2, ECRG4, EEA1, EGFR, EIF3B, EIF3F, EIF4E, ELN, ELOC, ELOVL7, ENKD1, EPHA2, EPS8, ERH, FABP5, FAS, FASTK, FAT4, FBLL1, FBN1, FDX1, FHIP1B, FHIP2A, FKBP5, FLRT2, FOXJ2, FRAS1, FSCN1, FXR1, FZD2, GALNT1, GAPVD1, GAS1, GCC2, GFPT1, GJA1, GPNMB, GPR19, GRB7, GREB1, GTF2IRD2, GTSE1, HBEGF, HES1, HEXIM1, HIPK3, HMGA2, HOXA9, HOXB1, HOXD13, HPCAL1, IFI30, IFITM1, IFRD1, IFRD2, IFT172, IL13RA1, IL2RA, IL6ST, IL9R, IMPG2, INPP4B, IQGAP3, IRAG2, KANSL3, KBTBD2, KCNK1, KHSRP, KIF22, KIF2C, KIF3C, KIF4B, KLHL41, KRT15, LAG3, LAMC2, LBX1, LCOR, LEPROT, LIMD1, LIN7A, LOX, LRP10, LSR, MACROH2A1, MAD2L1, MAN2A2, MAP3K12, MAP4K5, MAPK14, MAPT, MASP2, MB, MCOLN1, MFAP3L, MFN1, MIA, MKRN1, MLLT11, MMP11, MN1, MPHOSPH10, MRAS, MRGBP, MRPL12, MRPL41, MRS2, MS4A4A, MTERF1, MTHFD2, MYB, MYL6B, N4BP2L1, NAP1L1, NBL1, NCALD, NCK2, NCOA2, NEK2, NETO2, NINJ1, NMRK1, NMUR2, NR2E3, NUDT4, NUP50, OARD1, OBSL1, OCLN, OR10A4, OR10J1, OR2B6, OR51A4, OR9G1, ORC6, OSR1, PAK5, PAN2, PARVG, PC, PDE9A, PDHA1, PDK4, PDLIM1, PF4V1, PHLPP1, PHOSPHO2, PI4K2A, PI4K2B, PIK3C3, PIK3R1, PLD2, PLEK, PLIN4, PMP22, PMPCA, PMVK, PNO1, POP5, PPARG, PPM1E, PPP1R12B, PRAG1, PREB, PRF1, PRICKLE1, PRKAA2, PROM2, PRR11, PRR14L, PRRT2, PRUNE1, PSMC6, PSMD11, PTK2, PTK6, PTPRD, PXMP2, QSOX1, RAB38, RAB3GAP1, RAB8B, RAMP1, RBBP4, RBM14, RESP18, RFC4, RHBDD1, RHOF, RHOQ, RPH3AL, RPL6, RPL8, RPS6KA2, RRAS2, RRS1, RTN1, S100A14, S1PR1, SACS, SAPCD1, SAR1A, SCRIB, SDC2, SEL1L3, SERPINE1, SH3BGR, SHB, SHLD1, SIAE, SIPA1L2, SKIC3, SLC12A6, SLC15A2, SLC1A3, SLC24A5, SLC25A51, SLC26A11, SLC2A6, SLC3A2, SMC6, SOCS3, SORBS1, SRSF3, SSTR2, ST13, STMN1, STX1B, STXBP3, SULF1, SV2A, TAF15, TAGLN, TAOK1, TAP2, TBC1D22B, TBC1D4, TCEAL9, TDRD12, TFAP2A, TFPT, TGFBR1, TIMP3, TMEM183A, TMEM217, TMEM238, TMEM8B, TNP1, TOM1L2, TP53, TRA2A, TRAM1L1, TRAPPC6A, TRIM52, TRIM59, TSPAN1, TTF2, TTI1, TTLL7, UBE2N, ULBP1, UNG, VAV2, VCAN, VDAC1, VDAC3, VEZT, VNN2, VPS45, WDR54, WNT11, WNT4, XPO1, YBX3, ZBED2, ZDHHC3, ZNF200, ZNF331, ZNF688, ZNF695

Column: ADVS-8-2101458-s006.xlsx-S_Table_8_1_TCGA-Unnamed_273
Caption: Supporting Table 8.1  Click here for additional data file
Genes (388): ACACA, ACAT2, ACKR3, ACP1, ACSL5, ACVR1, ADM, AJUBA, ALDH5A1, ALDH6A1, ALDOA, ALDOC, ANKS6, APLP2, ARFGAP3, ARFRP1, ARHGEF6, ASS1, ATAD2B, ATP10A, ATPAF1, AURKA, B3GALNT1, BATF3, BCAT1, BCL2L1, BHLHA15, BICC1, BKGD, BPNT2, BUB1, C11orf65, C1orf116, CACHD1, CALB2, CALD1, CAPN1, CAV2, CCDC28B, CCDC85A, CCM2L, CCN1, CCNF, CD48, CD53, CDADC1, CDC42, CDC42SE1, CDC45, CDON, CENPW, CES1, CETN1, CFD, CHCT1, CHRNB4, CILP2, CIRSR, CLYBL, COL6A3, COMMD4, CP, CPVL, CREB5, CSE1L, CTHRC1, CTSV, CUBN, CXCL2, CYP1B1, DAP, DCBLD1, DCHS1, DDX49, DESI2, DHRS7B, DLAT, DLX3, DMD, DNAAF1, DNAJC13, DPP3, DUT, DYM, DYNLT2B, EEF1AKMT3, EEF1E1, EIF5, EMP3, ENPP4, EPG5, EPS15L1, ERCC1, ERG28, ESPL1, ETS1, ETV6, EVA1C, EVI5L, F13A1, FABP6, FAM32A, FBN2, FDPS, FETUB, FKBP3, FMNL3, FN1, FNBP1, FOSL2, FRG1, FRY, FSTL3, FUBP1, FZD10, GALNT11, GALNT3, GBP2, GFUS, GHITM, GNG11, GPC4, GPR137B, GRAMD2B, GRB2, GRHL1, GRM3, GSX1, GTF2B, H2BC5, HDGFL3, HELT, HERC5, HLA-DMB, HNRNPA1, HNRNPH1, HNRNPU, HOXA9, HPCA, IDI2, IFFO2, IFNL2, IGF2R, IGFBP3, IGFBP6, IL17D, INSIG1, INSIG2, INTS6L, ITM2A, JAG2, JCAD, JMJD6, JUND, KATNIP, KCND2, KCNK10, KCNN3, KCTD3, KDELR1, KERA, KIF22, KPNB1, KRABD3, KSR1, LAMP3, LANCL1, LARP4, LEFTY2, LEPROTL1, LGI2, LPCAT2, LPCAT4, LRCH2, LRFN5, LSR, MAGED2, MANEAL, MANF, MBNL3, MCM7, MDFIC, MFAP5, MFHAS1, MFNG, MICAL2, MICU1, MIER1, MKRN1, MLLT11, MMRN2, MT2A, MTUS1, MX2, MYBL2, MYC, MYLK, NAMPT, NELFE, NFATC3, NFIB, NGDN, NHP2, NHSL3, NISCH, NKIRAS2, NLRC5, NONO, NOP56, NPHP1, NPR2, NR2F1, NRSN1, NTF3, NUP155, NUSAP1, OCLN, OGFOD3, OGN, OLFM1, OR13J1, OR1J4, OR51A2, OR8B8, OSBP2, OTOP1, P4HA1, PAIP2B, PARK7, PAWR, PAXX, PCBD2, PCNX3, PDE1B, PDGFA, PDGFD, PDGFRA, PEG3, PEX12, PGF, PHLPP1, PIK3CA, PIK3R1, PIK3R2, PITX2, PLEKHA7, PLK2, PLP2, PLPP1, PMAIP1, POLE, POLR2D, PPIF, PPM1A, PPM1D, PPP1CA, PPP1R15A, PPP1R2, PRIM2, PRKCG, PROS1, PRPF8, PRSS3, PSD, PSD3, PSEN1, PSME2, PTMA, PUS3, PYY, QKI, QPCT, R3HDM1, RAB33A, RAB4B, RABEP1, RAD1, RALGAPB, RAP1GAP, RASA4, RBM5, RFC4, RFC5, RFX2, RHEB, RLIM, RNF216, RNH1, RPL26L1, RPL7, RPP38, RPS6KA2, RPS6KA3, RRAS2, RTEL1, RUNX1, SACK1D, SETD2, SF3B3, SGK3, SH2B3, SH3BP5L, SIAH1, SIT1, SIX6, SLC11A1, SLC16A3, SLC17A7, SLC23A1, SLC35E2B, SLC37A4, SLC39A14, SLC44A2, SLC46A3, SMAD2, SNRPB, SNX4, SON, SOX2, SPG7, SPINT2, SPTBN1, SQLE, SRRM1, SRSF1, SSBP1, SSTR3, STMN1, STX7, SUPT4H1, SYK, SYNGR1, TACC1, TAMALIN, TBC1D8, TBXA2R, TCEA1, TCEA2, TCIM, TFG, TGFBR2, TGIF1, THAP11, THG1L, TIMP3, TMEFF2, TMEM108, TMEM43, TNFRSF13B, TNFSF10, TOM1L1, TP53BP2, TPD52, TPPP3, TRAPPC1, TRIB1, TRIM7, TRPM6, TSLP, TTYH2, TUBA1A, TUBB3, TUFM, TYRO3, TYROBP, UBA52, UBE2D2, UBE2D3, UBE2L6, UBE2O, USO1, USP32, VDAC1, WNT5A, WNT9B, XPO5, ZBTB43, ZKSCAN3, ZNF133, ZNF148, ZNF202, ZNF277, ZNF395, ZNF532, ZNF655, ZNF770, ZSCAN18, ZSWIM6

Column: ADVS-8-2101458-s006.xlsx-S_Table_8_1_TCGA-Unnamed_274
Caption: Supporting Table 8.1  Click here for additional data file
Genes (383): ABCF1, ABCG1, ACKR3, ACSM5, ADAM12, ADAM15, ADAMTS15, ADGRG1, ADGRL2, AKR1D1, ALDOC, ALMS1, ANAPC15, ANGPT4, ANKRD12, ANKRD46, ANP32A, ANXA11, ANXA3, AQP1, AQP7, ARHGAP31, ARHGAP39, ARHGDIB, ARHGEF6, ARL3, ARPC2, ATP10D, ATP11B, ATP2C2, ATP5IF1, ATP6V0E2, BACE2, BASP1, BCCIP, BCL6, BEGAIN, BIRC3, BOLL, BRCA1, BSG, BTG2, BUB1, C11orf96, CA3, CACNA1B, CALCR, CAMKK1, CAPN5, CASP9, CAT, CCDC85B, CCND1, CCND2, CCNG2, CD55, CD59, CD74, CDC6, CDC7, CELSR1, CEP350, CEP85L, CERS6, CHD9, CHEK1, CIMIP2B, CLCN7, CLDND2, CNMD, CNP, COL14A1, COL4A2, CPSF1, CREG1, CSDE1, CSNK1G2, CTSW, CUX1, CXCL1, CXCL5, CXCL9, CYC1, CYP26B1, CYP4V2, DCLRE1A, DDIT3, DDX20, DDX5, DDX51, DENND2C, DHRS3, DHRS9, DLK1, DMRT3, DNAI1, DNAJB5, DOC2A, DPYS, DRC8, DUSP23, DYNC1H1, E2F2, EIF3K, EIF3M, EIF4E2, EIF4EBP1, EIF5B, ELAVL2, ELF4, ELN, ELOB, EMC2, ENOSF1, EPCAM, EPS15, ERH, ERICH1, ETFA, ETFDH, EXOC1, F11R, FADS2, FAM171A1, FASLG, FAT1, FBP1, FBXO3, FBXW2, FKBP2, FOXN3, FYB2, GALR2, GDI2, GET1, GJC1, GLT8D1, GPR176, GPX2, GRIA1, GSKIP, GSPT1, GSTM2, GSTO1, H2AJ, H2BC12, H3C14, H4C8, HADH, HADHB, HARS2, HASPIN, HBG2, HEMK1, HMCN2, HMGB2, HMGB3, HMMR, HNMT, HOXA10, HSD17B6, HSPA9, ICAM1, IDO1, IER3, IFNAR1, IGSF9, IKZF3, IL1R1, IL6, INA, INPP1, INSR, ITGAE, ITPR3, ITSN1, JAM2, KCTD12, KIF14, KITLG, KLF10, KLHL24, KNDC1, KNSTRN, KPNA2, KRABD4, KRCC1, L2HGDH, LAMA5, LARP4B, LAX1, LEPR, LPIN1, LRIG1, LRP3, LRP8, LTBP1, LUM, MAN1C1, MAP3K7, MARCKS, MBOAT2, MECOM, MIER3, MIS12, MRPL43, MTUS1, MYBL2, MYD88, MYL12B, NAP1L3, NATD1, NCAPG, NDP, NDUFA9, NDUFB6, NDUFB9, NDUFC1, NEDD4L, NFKB1, NGFR, NHERF1, NINJ1, NME3, NMRAL1, NMT1, NNMT, NOL8, NOLC1, NOPCHAP1, NOTCH4, NRIP3, NUCB2, OAF, OASL, OR10A3, OR2T2, OR8J3, OSGIN1, P2RX2, PARL, PATZ1, PDCD10, PDE3B, PDGFA, PDGFC, PDPN, PHB1, PHF10, PHKA2, PIK3CB, PIK3IP1, PIK3R1, PIP5K1C, PITHD1, PIWIL4, PLA2G4A, PLAAT3, PLCG1, PLGRKT, PLPP2, PNISR, POLD2, PPIF, PPIH, PPIL3, PPP1R1B, PPP2R2C, PRKCI, PRP4K, PRSS35, PSMC3IP, PSMD10, PSTPIP1, PTP4A3, PTPN6, RAB6C, RAB7B, RALGDS, RAP2C, RAPGEF1, RBPMS, RCAN1, RFLNB, RGS1, RGS13, RHBDD2, RNF19B, RO60, ROBO1, RORA, RPA1, RPL7A, RPS17, RPS25, RRAS, RXRA, SARAF, SCIN, SDC3, SERPING1, SFMBT2, SFRP1, SGCE, SGF29, SLA2, SLC12A6, SLC19A2, SLC1A2, SLC23A2, SLC24A5, SLC27A2, SLC27A4, SLC35E1, SLC39A2, SLC46A1, SLC46A3, SLC4A10, SLIT2, SMARCAD1, SMC4, SMYD2, SNTA1, SOCS2, SORCS1, SP100, SP3, SRP54, SSTR4, SSX2IP, SULF2, SUN2, SUSD2, TAP1, TAPBP, TAS1R2, TCEAL1, TCEAL9, TCF19, TCF3, TCP11L2, THBS2, THYN1, TIAM2, TIMP2, TMED7, TMEM106C, TMEM158, TMEM53, TMX1, TNFAIP3, TNPO2, TOMM40, TOX2, TPD52L1, TPM1, TPST2, TRDMT1, TROAP, TRPM8, TSPAN1, TSPAN3, TSPYL4, TUBB, TUBB2B, TXNDC17, UCK2, UGCG, UPF3A, UQCR11, UQCRC1, VCL, VDAC1, VEGFA, VEZF1, VGLL4, YPEL1, ZBTB1, ZBTB25, ZMAT1, ZNF205, ZNF407, ZNF574

Column: ADVS-8-2101458-s006.xlsx-S_Table_8_1_TCGA-Unnamed_275
Caption: Supporting Table 8.1  Click here for additional data file
Genes (385): ABCA9, ABCC9, ABHD1, ACACB, ACBD3, ACRV1, ACVR2A, ADAM8, ADAMTS20, ADGRA2, ADGRL2, ADGRV1, ADORA2B, AGR2, AK4, AMT, ANGPTL2, AP5M1, APOE, ARFGAP2, ARHGEF11, ARHGEF5, ARNT2, ASAH1, ATAD5, ATE1, ATIC, ATP1B1, ATP2B1, BANF1, BARX1, BAZ2B, BCAT2, BCCIP, BHLHE40, BIRC5, BLNK, BMP8A, BNIP2, BOLA1, BUB1, C1QBP, C1QL3, C21orf91, C6orf62, CAND2, CASP1, CAT, CAV2, CCDC88A, CCDC92, CCNT1, CD2AP, CD44, CD55, CD83, CDC42EP3, CDC6, CDH11, CDH19, CDK14, CDKN1B, CELSR2, CENPM, CENPU, CFD, CFLAR, CHD8, CHGA, CHGB, CHRNG, CHST8, CKB, CLINT1, CNIH2, COA3, COMMD6, COX8A, CRIPT, CTSZ, CXCL8, CYP19A1, CYP24A1, CYP26B1, CYP2E1, CYSLTR2, DAB2, DACH2, DCXR, DDOST, DDX3Y, DECR1, DEGS2, DHFR, DHODH, DMD, DNAJB5, DNPEP, DNTTIP2, DOK4, DYNC1H1, DYNLRB1, EBP, EHD2, EIF2B3, EIF3B, EIPR1, ELF4, ENPP1, ENPP2, ENPP6, ESRRG, ESS2, ESYT2, EXOSC9, F2R, FAF1, FAM114A1, FAR2, FEN1, FERMT2, FLI1, FMO5, FOXA1, FOXJ1, FSCN1, FUT2, GADD45A, GALK2, GCNT3, GDPD3, GJA10, GLG1, GLRX5, GLYR1, GM2A, GNAI3, GNPTG, GOLT1B, GPR176, GPX8, GRSF1, GSTM5, GTF3A, GULP1, H1-6, H3C10, HDGF, HECW2, HFE, HHEX, HLA-DRB1, HMGCR, HMMR, HNRNPLL, HNRNPUL1, HOMER3, HSPA13, HSPA4, HSPA6, HVCN1, IFNW1, IL1R1, IMPA1, INPP5F, INTS7, IQGAP1, IRF3, IRF9, JAGN1, KATNBL1, KCNC1, KCNC3, KCNK2, KCNN4, KIF20B, KLF4, KLK3, KPNA6, KRAS, KRCC1, KRT19, LAG3, LAMA2, LAS1L, LIMS1, LMCD1, LRRC15, LRRC3B, LRRC57, LY75, MAOA, MATCAP2, MB, MED21, MEIOB, MICALL1, MICALL2, MKRN2, MKX, MLLT11, MMP7, MPZL2, MRPL12, MRPL39, MSANTD3, MTHFD1, MUC5B, MVB12B, MX2, MYLK4, MYOM2, NCAN, NCAPD2, NCMAP, NCOA2, NDRG4, NEDD1, NET1, NFIX, NKX3-1, NME3, NMT1, NQO2, NSUN5, NT5C2, NT5E, NUDT16, NUP85, ODC1, OLAH, OLFM4, OPN1MW, OR2M4, OR2T5, OR5B12, PAPPA, PCBP2, PCDHB10, PCDHB15, PCNX1, PDGFB, PDK1, PDK4, PDLIM7, PDRG1, PDZK1IP1, PEG3, PET117, PHF2, PIK3CB, PIK3CD, PKIA, PLCB4, PLCG2, PLD1, PLD3, PLP1, PLP2, PLXNC1, POPDC3, PPAN, PPBP, PPIF, PPL, PPP2R1B, PRDM14, PSMA5, PSMD4, PTPRE, PTPRS, PTS, PYCARD, QNG1, RAB3B, RAB3IP, RAD23B, RALYL, RAPH1, RARG, RB1CC1, RBP7, RERG, RGL1, RGS2, RHOBTB3, RHOV, RNF135, RPA2, RPGR, RPL8, RPS6KA2, RPS6KB2, RXRA, S100A10, S100PBP, S1PR4, SAC3D1, SAT1, SCN4B, SDR39U1, SELENOP, SERAC1, SERTAD3, SH3BGRL3, SH3PXD2A, SKP2, SLC22A3, SLC24A3, SLC24A4, SLC25A11, SLC2A8, SLC38A1, SLPI, SMURF1, SNAP29, SNTB2, SOX12, SPIC, SPIRE2, SRD5A1, SRP72, SSTR5, STRAP, STRN3, SUGT1, SYK, SYNE3, TAP1, TBC1D13, TBC1D3B, TCF3, TENT5C, TFAP4, TFF2, TGFBRAP1, THADA, THBS1, THEMIS2, TIMM44, TK2, TMEM33, TNNC1, TOR1AIP2, TP53, TPK1, TPM1, TRPM6, TSC22D1, TSLP, TSNAX, TSPAN2, TSSK1B, TTK, TULP4, TXNDC9, TYMS, UBA1, UBA2, UGGT2, UMPS, UQCC3, USP49, USP9X, VASN, VDR, VEGFB, VEPH1, VRK1, VSIR, VTCN1, XAF1, YAP1, YWHAE, ZBED1, ZC3HAV1, ZDHHC2, ZDHHC21, ZMAT5, ZNF101, ZNF208, ZNF410, ZNF415, ZNF787, ZRANB3

Column: ADVS-8-2101458-s006.xlsx-S_Table_8_1_TCGA-Unnamed_276
Caption: Supporting Table 8.1  Click here for additional data file
Genes (385): ABCA12, ABCC1, ABHD2, ABI2, ABL1, ACSL5, ACVR1B, ADAM8, ADAMTSL4, ADARB2, ADCY9, ADGRE2, AFF1, AFF4, AHSA1, AIRIM, ALDH6A1, ALOX12, ANGPTL4, ANLN, ANO5, APH1A, ARAP2, ARID5B, ARL4A, ARL4C, ARL9, ATMIN, ATP2C2, ATP6V0E1, B2M, B4GALT6, BACH1, BAX, BCAM, BCHE, BEX1, BNIP2, BPNT2, BRS3, BTBD3, BTG1, C5orf15, CA12, CALCRL, CAMK2D, CASP10, CCDC141, CCDC34, CCDC71, CCHCR1, CCL20, CCL22, CCNA2, CCNL1, CCR1, CD247, CDK5RAP2, CDKN2C, CDYL, CEBPD, CELF1, CFTR, CHCHD3, CHD7, CHRNA2, CKLF, CKS1B, CLCN4, CLK1, CNR1, COMMD3, COMMD6, COQ2, CROT, CS, CSTF2, CT55, CTIF, CTNNBL1, CTNND2, CTSA, CTSW, CXXC5, CYP24A1, CYP26A1, DCAF8, DCLK2, DEDD, DHFR, DHODH, DHRS7, DIAPH3, DISC1, DKK2, DLX4, DNASE1L3, DNTT, DPEP3, DUSP28, DUSP7, EBF4, EFNB2, EGLN1, EIF4E, EMD, ENTPD4, EPB41L5, EPS15L1, F13B, F5, FAS, FBP1, FBRS, FBXO17, FCER1G, FDX1, FGD4, FGF23, FIBIN, FIGNL1, FLOT1, FNBP1L, FTSJ3, FXR1, FYN, FZD7, G3BP1, GABBR2, GADD45G, GATA3, GATD3, GBA1, GEMIN2, GGCT, GHR, GLRB, GNG11, GNPDA1, GOLGA8A, GPR12, GPR17, GSDMC, GSDMD, GSPT2, GULP1, H1-2, H2AC7, HAGHL, HIF1A, HMGXB4, HMMR, HNRNPC, HNRNPR, HOXA5, HOXB6, HP, HPGD, HSPA2, IFI16, IFITM1, IFT46, IL12A, IPO4, ISOC2, ITGA11, ITPRID2, IVNS1ABP, JAG1, JPT1, KANK4, KCNAB2, KDM6B, KIF13B, KIZ, KLHL14, KLKB1, KLRG2, KREMEN1, KRT5, KRT7, LAPTM4A, LCP2, LDHC, LDLR, LHFPL6, LIG1, LIMK2, LRP8, LTB4R, LY75, LYAR, MAB21L1, MAP3K19, MAP7D3, MAPK12, MAT2A, MBNL3, MCM8, MED22, MELK, MEOX2, MERTK, METTL1, MGST3, MICAL2, MMP8, MOGAT2, MPZL1, MRPS15, MSMO1, MSX1, MTIF2, MTMR9, MYL11, MYO1F, MZF1, NDC80, NDRG1, NDUFB10, NECTIN2, NELFE, NFE2L3, NFYB, NGRN, NOP56, NPY, NSUN2, NTF4, NUP153, NUP155, NUP37, NUPR1, NUSAP1, NYX, OBSCN, OR11A1, OR2L13, OR2L2, OR56A3, OR5K2, OSBPL8, P2RY13, PCBD1, PDE4B, PDE6B, PDK4, PDXK, PFDN5, PGR, PGRMC1, PHF20L1, PHLPP1, PIK3CG, PKN2, PLCL1, PLD4, PML, PNISR, POLA1, POLE2, POSTN, POU4F2, PPBP, PPFIA4, PPIA, PPL, PRKCD, PRKDC, PRL, PRPF3, PRRG2, PSMA2, PSMD7, PSME2, PTAFR, PUDP, PXYLP1, RAB11FIP5, RAC2, RAD51AP1, RBBP4, RBM5, REEP3, RFX2, RGMB, RGP1, RING1, RNFT2, RPA3, RPL9, RPRML, RRAS2, RRBP1, RTN1, SAMD11, SCCPDH, SCD, SCYL3, SEL1L, SERPINA3, SERPING1, SFPQ, SH3KBP1, SKOR1, SLC12A2, SLC12A5, SLC25A23, SLC26A2, SLC35B1, SLC44A2, SLC44A4, SLC7A5, SLPI, SMG7, SNAI3, SNED1, SNRPB, SOCS1, SOCS6, SORCS1, SPINT2, SPOCK2, SPRN, SRPK3, SS18, SSBP2, ST18, STEAP3, STMN1, SV2B, TACC3, TAF10, TAF4, TAOK3, TBK1, TCEA1, TCF12, TFRC, TGFB2, TIGAR, TLL1, TM6SF1, TMED5, TMEM14A, TMEM254, TMEM45A, TMSB15B, TMUB2, TNPO1, TNS3, TOB2, TP53INP2, TPP2, TRIM11, TRIR, TROAP, TRPM6, TSC22D1, TSTD2, TTC1, TTF1, TWF1, TYMP, UCN, ULK1, UMPS, UNC13D, VAMP8, VAPA, VAV2, VEGFA, VPS37B, VSTM4, WDHD1, WDR20, WDR89, WWP2, XRCC4, YIPF6, YRDC, ZFHX3, ZFP82, ZNF165, ZNF213
